Paper: PMC10667839
Source: Rummagene, which extracts columns of genes from supplementary tables. Genes are given as human symbols even where the study used another organism, and not in the table's order.

Column: ADVS-10-2203987-s001.xlsx-erythroid_differentiation_gene-Gene
Caption: or increased expression of ex‐molnc‐548c and in‐molnc‐6739 in erythropoiesis (Figure 2B,D; Figure S2C,D; Table **S3**)  Supporting Information  Click here for additional data file
Genes (210): AACS, ACAT1, ACIN1, ACO2, ACVR1B, ACVR2A, ADA, ADAR, ADD1, ADGRF5, AHSP, AK4, ALAS2, ALDH1A2, AMPD3, ANKRD54, ARF6, ARG1, ARID4A, ARID5B, ARNT, ASNS, ASS1, ATP5IF1, ATP7A, AXL, B2M, BAAT, BCL6, BMP4, BPGM, CAD, CASP3, CBFB, CDK6, CDKN1C, CEBPA, CEBPG, CIT, CITED2, CLEC5A, COBL, DBP, DDX39B, DMTN, DNASE2, DYRK3, EPAS1, EPB42, EPO, ERCC2, ETS1, ETV2, FLVCR1, FOXO3, FPGS, G6PD, GATA1, GATA2, GATA3, GATA6, GNPNAT1, HBZ, HCLS1, HES1, HGF, HIF1A, HIPK2, HLX, HMGB2, HMGCL, HMGCS1, HMOX1, HNF1A, HNRNPD, HOXA5, HOXB6, HOXB7, HSPA1A, HSPA1B, HSPA9, ID2, IFI16, IGF2R, IKZF1, INHA, INHBA, INPP5D, IREB2, IRF8, ISG15, JAK2, JAK3, JARID2, JMJD6, JUN, KAT6A, KAT8, KIT, KLF1, KLF13, KLF2, KMT2E, KRAS, L3MBTL3, LDB1, LSR, LYAR, LYN, MAEA, MAFB, MAN2A1, MAPK11, MAPK14, MB, MED1, MET, MFHAS1, MIMS2, MPIG6B, MPST, NCAPG2, NCKAP1L, NCOA6, NF1, NFE2L1, NKX2-8, NODAL, ONECUT1, ONECUT2, OTC, P4HTM, PCSK9, PDX1, PHF2, PIK3CA, PKD1, PKD2, PKM, PKNOX1, PML, PRDX1, PRDX3, PRKX, PRMT1, PROX1, PTBP3, PTCD2, PTN, PTPN2, QDPR, RARA, RARB, RASGRP4, RB1, RB1CC1, RBFOX2, RELA, RHAG, RHBDD3, RHEX, RPGRIP1L, RPS14, RPS17, RPS19, RPS24, RPS6, SEC63, SENP1, SFXN1, SH2B3, SLC11A2, SLC25A38, SLC4A1, SMAD3, SMAD5, SMAP1, SNRK, SOX6, SP3, SPI1, SRD5A1, SRF, STAT1, STAT3, STAT5B, STK3, STK4, TAL1, TET2, TGFBR3, THOC5, THRA, TIRAP, TMEM14C, TMOD3, TRIM10, TRIM58, UGT1A1, UPF2, VEGFA, WNT4, XBP1, ZBTB16, ZBTB7A, ZFP36, ZFP36L1, ZFPM1, ZMPSTE24, ZNF16

Column: ADVS-10-2203987-s004.xlsx-Ribo-seq_results-Supporting_Table_5_Differential_translation_efficiency_in_Ribo-seq_upon_molnc-301b_overexpression_Related_to_Figure_6_and_Figure_S6
Caption: that TE was decreased for most mRNAs in molnc‐301b overexpressing cells (Figure 6D; Table **S5**)  Supporting Information  Click here for additional data file
Genes (181): ADIPOR1, AGPS, AP5B1, APOBEC3B, ARL6IP4, ARLN, ATP5F1C, ATXN2L, C12orf57, C1QBP, CAB39, CCNA2, CCPG1, CD99, CDC20, CDK4, CDKN1A, CDKN2AIP, CERS2, CFD, CHCHD10, CHTF18, CIZ1, CMBL, CMTM3, CPSF1, CSK, CTNNB1, DAZAP2, DDIT4, DDX6, DNAAF5, DPM2, ECD, EEF1G, EGFL7, EMP3, ERF, EXOSC5, FAM89A, FARSA, FAU, FERMT3, FIBP, FOS, FOXK1, FURIN, GAPDH, GATA1, GMNN, GMPPA, GP1BB, GPSM3, GSE1, GYPC, H1-4, H2AC11, H2AC21, HBQ1, HDAC2, HDAC7, HNRNPA1, HNRNPA2B1, HNRNPC, HNRNPD, HNRNPK, HOXB9, INTS1, INTS11, JAGN1, JUN, JUP, KCNH2, KLF16, KLHL21, KRT8, LAPTM5, LATS1, LITAF, LMF2, LRRC41, LSR, LTBP4, MAP1S, MED16, MED25, METTL26, MEX3B, MIF, MON1B, MPDU1, MPST, MRPL4, MRPS34, MUC4, MYADM, NDUFS5, NDUFS8, NHSL3, NME3, NRM, NT5DC2, NUCLEOLIN, OBSL1, PBK, PCBP1, PFKL, PHB1, PIM2, PIM3, PIP5K1C, PKP3, PLEC, PLP2, PLPPR3, PNPLA2, POLD1, PPDPF, PPP1R35, PPP6R1, PRAME, PRDX2, PREP, PSMA1, PTBP1, PTOV1, PXMP2, PYCR1, R3HCC1, RBM14, RBM38, RHOT2, RNF5, RPL3, RPS2, RPS9, SAMD1, SCAF1, SCAMP4, SCRIB, SEC31A, SH3BP1, SKI, SLC25A6, SLC39A4, SLC3A2, SLC48A1, SLC75A1, SLC7A5, SMC2, SPN, SPTBN2, SRRM2, SRSF2, SSBP1, SURF4, SYNGR2, TMC6, TMED4, TMEM161A, TMPO, TNFSF9, TOP2A, TRIB3, TRMT1, TRMT2A, TUBA1B, TUBB6, TXNRD1, UBA52, UNC13D, UQCRQ, UTP11, VSIR, WDR18, WRN, WSB1, XRCC5, ZFP36L2, ZNF316, ZNHIT1

Column: ADVS-10-2203987-s005.xlsx-OE_molnc-301b_RNA-seq-Unnamed_0
Caption: identified 798 differentially expressed genes (DEGs; 444 upregulated and 354 downregulated) (Figure 4C; Table **S4**)  Supporting Information  Click here for additional data file
Genes (779): A4GALT, ABCA1, ABCA2, ABCD1, ABCE1, ACP5, ACSF2, ACSL1, ACSL4, ACTG1, ACVR1B, ADAM8, ADAMTS7, ADCY7, ADGRE2, ADGRE5, ADGRL1, ADSL, AEN, AHCY, AHNAK, AHR, AHRR, AKAP1, AKAP13, AKR1C1, ALDH2, ALKBH3, ALOX5AP, AMD1, ANAPC1, ANAPC7, ANKRD44, ANO8, ANP32B, ANPEP, ANTXR2, ANXA1, ANXA11, ANXA4, ANXA5, ANXA6, APBA2, APOBEC3C, APRT, ARAP1, ARHGAP11A, ARHGAP18, ARHGAP25, ARHGAP30, ARHGEF40, ARHGEF6, ARID5B, ARL4C, ARL6IP5, ARMC6, ASAH1, ATF4, ATF7IP2, ATG14, ATG16L2, ATIC, ATP2A3, ATP5F1A, ATP5MC1, ATP5MF, ATP6AP1, ATP6V0A2, AURKA, B4GALT5, BAG2, BATF, BCCIP, BCL9, BHLHE40, BIRC5, BMF, BRIX1, BTF3, BTG2, BTK, BTN2A2, BUB1, BYSL, C12orf75, C1QBP, C3, C3AR1, C5AR1, CA1, CA2, CACNA1H, CACNA1I, CALB1, CALB2, CAPG, CAPRIN1, CBL, CCDC88B, CCL2, CCL3L3, CCL4, CCNA2, CCNB1, CCNB2, CCND2, CCNG2, CCR1, CCRL2, CCT2, CCT3, CCT4, CCT5, CCT6A, CD109, CD14, CD276, CD37, CD44, CD48, CD52, CD53, CD55, CD82, CD84, CD9, CD93, CD99, CDC20, CDCA5, CDCA8, CDK15, CERT1, CFLAR, CHCHD2, CHD3, CHI3L1, CHST11, CLEC7A, CLN6, CMSS1, CMTM6, CNOT7, CNOT9, COA4, COA7, COBLL1, COPA, CORO1A, COX6A1, CPA3, CR1, CREB3L2, CS, CSE1L, CST7, CTPS1, CTSB, CTSL, CTSS, CTTNBP2, CXCL8, CYBB, CYRIA, CYTH4, DAZAP1, DCAF4, DCUN1D5, DDX18, DDX21, DENND1B, DENND1C, DKC1, DLGAP5, DMXL2, DNAH1, DNAJB2, DOCK10, DOCK2, DRD2, DSCC1, DUSP4, DUSP6, DUT, EDEM1, EEF1A1, EEF1B2, EEF1D, EEF1E1, EEIG1, EFCAB14, EFTUD2, EGR3, EIF3B, EIF3E, EIF3I, EIF3K, EIF3M, EIF4B, EIF5B, ELAC2, EMILIN2, EMP1, EMP2, ENO2, ENPP2, ENPP3, EPB41L1, EPCAM, EPX, EVI2B, EXOC6B, EXOSC10, EXT1, FAF1, FARSB, FASTKD3, FAT1, FBL, FBXO32, FCER1G, FCN1, FER, FERMT2, FGL2, FH, FHL1, FKBP4, FLI1, FNDC3B, FOSL2, FRY, FST, FUCA1, FXN, GALNT3, GAPT, GART, GAS7, GATA1, GATA2, GDI1, GEMIN5, GFI1, GGT5, GHITM, GLRX5, GLUL, GM2A, GMPS, GNL3, GNS, GOT2, GPATCH4, GPNMB, GPR183, GPR34, GPR65, GPR85, GPRC5C, GRAP2, GRN, GSPT1, GSTO1, GTPBP2, GTPBP4, GUF1, H1-0, H2AX, H2AZ1, H6PD, HAUS6, HAVCR2, HBB, HBD, HBZ, HCK, HDAC5, HDC, HDGF, HELZ2, HES6, HLA-DRA, HLA-E, HMGA1, HMGB3, HMGCS1, HMGN2, HNRNPA1, HNRNPC, HNRNPDL, HPGD, HPGDS, HS6ST1, HSP90AA1, HSP90AB1, HSPA2, HSPA8, HSPD1, HSPG2, HTATSF1, ICAM1, IDH3B, IDS, IFI16, IFRD2, IGF2R, IGSF3, IL18R1, IL1B, IL1RN, IL33R, IL6R, IL6ST, IMP4, IMPDH2, INPP5F, IPO11, IPO5, IQGAP1, IQGAP2, ITGA2B, ITGA7, ITGAL, ITGAM, ITGAX, ITGB2, ITK, ITM2B, ITPR1, ITPR2, JAK3, JPT2, KARS1, KCNK5, KCNQ1, KCTD7, KDM1A, KIAA1217, KIF13B, KIT, KLF1, KLF6, KPNB1, KRT1, KRT19, KSR1, KYNU, L1CAM, LAIR1, LAMP2, LASP1, LAT2, LAX1, LBR, LDLR, LGALS1, LGALS3, LIF, LITAF, LMO4, LPCAT1, LPXN, LRP1, LRP4, LRPPRC, LYST, LYZ, MAD2L1, MAK16, MAN2B1, MAOB, MBOAT7, MCCC2, MCM2, MCM3, MCM4, MCM5, MCM6, MCM7, MCM8, MEF2D, MEIS2, MELTF, METAP1, METAP2, METTL13, MGST1, MICAL1, MIS18A, MMP14, MMP9, MOAP1, MOB3A, MOSPD3, MPEG1, MPO, MRC1, MROH1, MRPL11, MRPL12, MRPL14, MRPL3, MRPL39, MRPL44, MRPS25, MRPS27, MRTO4, MS4A2, MS4A4E, MS4A6A, MS4A7, MTCL2, MTHFD1L, MTREX, MVP, MYBL2, MYC, MYD88, MYH10, MYH9, MYO15B, MYO1F, MYO5A, MYO9B, NAA15, NABP1, NACA, NADK2, NAGK, NANP, NAP1L4, NASP, NAT10, NAV1, NCAPG, NCF2, NCKAP1L, NDC1, NDFIP2, NDST1, NDUFA10, NEK6, NIBAN2, NKAIN2, NME1, NOLC1, NOMO1, NOP16, NOP2, NOP56, NOP58, NPM1, NRP1, NTRK1, NUCLEOLIN, NUDC, NUP107, NUP155, NUP205, NUP93, NXT1, ODC1, OGFRL1, OLFML2B, P2RX1, P2RX4, PA2G4, PABPC4, PACS2, PAG1, PAICS, PAPSS1, PBXIP1, PCBP2, PCNA, PDCD11, PDE3A, PDE4DIP, PECAM1, PELI1, PES1, PFAS, PGGHG, PHB2, PHOSPHO1, PIK3AP1, PIK3C2B, PIK3CD, PIK3R6, PITHD1, PKM, PLAT, PLAUR, PLCB2, PLCG2, PLD3, PLEK, PLEKHG2, PLPP1, PLXNA3, PLXNC1, PNN, POLE3, POLR1A, POU2F2, PPA1, PPAT, PPBP, PPIA, PPIL2, PPM1G, PPP1R18, PPP1R26, PPRC1, PREX1, PRKCA, PRKCQ, PRKX, PRMT5, PSAP, PSMB2, PSMG2, PTAFR, PTGDR2, PTGER3, PTGES3, PTGS1, PTGS2, PTPRB, PTPRC, PTPRE, PTPRJ, PTTG1, PUM3, PUS7, PWP1, RAB27B, RAB31, RAB37, RAB44, RACK1, RAN, RASGRP4, RASSF2, RASSF4, RBMX, RCC1, RCSD1, RENBP, RFC3, RFC5, RFK, RGL1, RGS1, RGS13, RGS16, RGS2, RHBDF1, RHEX, RHNO1, RNASEH2B, RNF125, RNF145, RNF213, RNPS1, RPA1, RPL10, RPL12, RPL15, RPL19, RPL21, RPL22L1, RPL27A, RPL3, RPL32, RPL35A, RPL36, RPL4, RPL7A, RPL9, RPLP0, RPS12, RPS13, RPS14, RPS15, RPS15A, RPS17, RPS19, RPS2, RPS20, RPS24, RPS26, RPS27A, RPS3A, RPS5, RPS6, RPS6KA5, RPS7, RPS8, RPSA, RPUSD4, RRM1, RRP12, RRS1, RSL1D1, RUNX2, RUVBL1, RUVBL2, S100A9, SACS, SAMSN1, SAT1, SDC3, SDCBP, SEC24D, SEMA4A, SERBP1, SF3A3, SF3B3, SFPQ, SFRP2, SFXN3, SGK1, SGSH, SH2D3C, SH3KBP1, SH3TC1, SIGLEC6, SLA, SLC11A2, SLC16A3, SLC16A9, SLC18A2, SLC24A3, SLC25A24, SLC25A3, SLC28A3, SLC2A10, SLC2A3, SLC2A6, SLC35D1, SLC38A5, SLC39A11, SLC39A3, SLC45A3, SLC48A1, SLC4A1, SLC5A6, SLC6A6, SLC8A3, SLCO2B1, SLFN5, SMARCC1, SMARCD3, SMIM14, SNRPB, SNRPC, SNRPD1, SNU13, SNX5, SOD1, SOX13, SPARC, SPRED1, SPTAN1, SQSTM1, SRGN, SRSF1, SRSF2, SRSF7, SSRP1, STAB1, STAT6, STK17B, STT3A, STX3, STXBP5, SUPT16H, SYNCRIP, SYTL2, SYTL4, TAF9, TARS1, TCEA2, TCERG1, TCIRG1, TCN1, TCOF1, TCP1, TEP1, TFAM, TFDP1, TFIP11, THBS1, THOC1, TIAM1, TIE1, TIMM44, TIMM50, TLDC2, TMC8, TMED8, TMEM14B, TMEM154, TMEM273, TMEM63A, TMEM97, TMPO, TNFAIP2, TNFAIP3, TNFSF10, TNIK, TNS1, TNS3, TOMM40, TOMM70, TP53INP2, TPM4, TPP1, TPSAB1, TPSB2, TPSD1, TPX2, TRAF1, TRAP1, TRERF1, TRIO, TRPV2, TSR1, TST, TTC28, TTK, TTYH2, TUBA1A, TUBB, TUFM, TXNIP, TYMP, TYMS, U2SURP, UBA2, UBASH3B, UBE2E3, UBE2G2, UBE2H, UBE2N, UBQLN4, UNG, URB1, URB2, UROD, USP7, UTP20, UTRN, VAT1, VCAN, VIM, VRK1, VSIR, VWA5A, WBP11, WDFY4, WDR3, WDR43, WDR5, WDR74, WIPF1, WWC3, XPO4, XPO5, XRCC5, XRCC6, YTHDF2, ZBTB7B, ZFP36L1, ZMIZ1, ZNF121, ZSWIM8

Column: ADVS-10-2203987-s005.xlsx-molnc-301b_MS_dataset-Gene_name
Caption: identified 798 differentially expressed genes (DEGs; 444 upregulated and 354 downregulated) (Figure 4C; Table **S4**)  Supporting Information  Click here for additional data file
Genes (161): AAAS, ACIN1, ACTB, ALB, ALDOA, ANXA1, ANXA2, API5, ARG1, AZGP1, BUB3, CCT8, CHTF8, CPSF7, CRNKL1, CSTA, CSTF3, DCD, DDX17, DDX39A, DDX3X, DDX41, DDX5, DENND2A, DHX9, DSC1, DSG1, DSP, EEF1A1, EIF4A3, ELAVL1, EZR, FBL, FERMT3, FLG2, FUBP1, FUS, GAPDH, GATAD2A, GATAD2B, GTF2I, HDAC1, HNRNPA0, HNRNPA1, HNRNPA2B1, HNRNPA3, HNRNPAB, HNRNPC, HNRNPD, HNRNPDL, HNRNPH3, HNRNPK, HNRNPM, HNRNPR, HNRNPU, HSD17B4, HSPA1B, HSPA8, HSPA9, IGF2BP1, ILF2, ILF3, JUP, KHDRBS1, KHSRP, KPNA2, KPRP, KRT1, KRT10, KRT13, KRT14, KRT16, KRT17, KRT19, KRT2, KRT31, KRT33A, KRT4, KRT5, KRT6A, KRT6B, KRT77, KRT78, KRT8, KRT80, KRT9, LGALS8, LMNA, LMNB1, LMNB2, MATR3, MBNL1, MCCC1, MCCC2, MCM7, MTA2, MTREX, NDC1, NOL11, NONO, NPM1, NUCLEOLIN, NUP133, NUP153, NUP155, NUP210, NUP35, NUP54, NUP85, NUP98, NXF1, PC, PCBP1, PCBP2, PCCA, PCCB, PIP, PKP1, PLRG1, POLDIP3, POLR2B, PRB2, PRKDC, PRPF19, PRSS1, PTBP1, PUF60, QKI, RAE1, RALY, RAVER1, RBM14, RBM4, RBMX, RCC2, RFC2, RPLP0, RPSA, RTCB, S100A8, SERPINB12, SF1, SF3B2, SF3B3, SFPQ, SMARCA5, STRBP, TAF15, TARDBP, TIA1, TIAL1, TMEM214, TMPO, TRA2A, TRA2B, TUBA1C, TUBB4A, U2AF2, VIM, XRCC6, ZNF346

Column: ADVS-10-2203987-s005.xlsx-molnc-301b-associated_proteins-Gene_name
Caption: identified 798 differentially expressed genes (DEGs; 444 upregulated and 354 downregulated) (Figure 4C; Table **S4**)  Supporting Information  Click here for additional data file
Genes (123): AAAS, ACTB, ALB, ALDOA, ANXA2, API5, ARG1, AZGP1, BUB3, CHTF8, CPSF7, CRNKL1, CSTA, CSTF3, DCD, DDX17, DDX3X, DDX41, DDX5, DENND2A, DHX9, DSC1, DSG1, DSP, EEF1A1, EIF4A3, ELAVL1, EZR, FBL, FERMT3, FLG2, FUBP1, FUS, GAPDH, GATAD2A, GATAD2B, GTF2I, HDAC1, HNRNPA0, HNRNPA1, HNRNPA2B1, HNRNPA3, HNRNPAB, HNRNPC, HNRNPD, HNRNPDL, HNRNPH3, HNRNPK, HNRNPM, HNRNPR, HNRNPU, HSD17B4, HSPA1B, HSPA8, HSPA9, ILF2, ILF3, JUP, KHDRBS1, KHSRP, KPNA2, LMNA, LMNB1, LMNB2, MBNL1, MCCC1, MCCC2, MCM7, MTA2, NDC1, NOL11, NONO, NPM1, NUP133, NUP153, NUP155, NUP210, NUP35, NUP54, NUP85, NUP98, NXF1, PC, PCBP1, PCBP2, PCCA, PCCB, PIP, PLRG1, POLDIP3, PRB2, PRKDC, PRPF19, PRSS1, PTBP1, PUF60, QKI, RAE1, RALY, RAVER1, RBM14, RBM4, RBMX, RCC2, RPLP0, RPSA, RTCB, S100A8, SF1, SF3B3, SFPQ, SMARCA5, STRBP, TAF15, TARDBP, TIA1, TIAL1, TMPO, TRA2A, TRA2B, U2AF2, VIM, XRCC6

Column: ADVS-10-2203987-s005.xlsx-OE_molnc-301b_KD_SMARCA5_CHIRP-Unnamed_0; ADVS-10-2203987-s005.xlsx-OE_molnc-301b_KD_SMARCA5_CHIRP-Unnamed_8
Caption: identified 798 differentially expressed genes (DEGs; 444 upregulated and 354 downregulated) (Figure 4C; Table **S4**)  Supporting Information  Click here for additional data file
Genes (147): ABCE1, AHNAK, AHR, AHRR, ALDH2, ANAPC1, ANP32B, ANPEP, ANXA4, ANXA6, APBA2, ARHGEF6, ATF7IP2, ATG16L2, ATIC, C3, CACNA1I, CAPG, CCNG2, CCT3, CD109, CD84, CORO1A, CTTNBP2, DAZAP1, DDX18, DDX21, EFCAB14, EFTUD2, EIF3B, EIF3I, EIF5B, EMILIN2, EXOSC10, FARSB, FER, FUCA1, GATA1, GDI1, GEMIN5, GHITM, GLUL, GRAP2, GTPBP4, H6PD, HDAC5, HDC, HDGF, HMGA1, HNRNPC, HNRNPDL, HS6ST1, HSP90AA1, HSP90AB1, HSPA8, HSPG2, IDH3B, IQGAP2, ITGAM, ITGAX, KIT, KLF1, KLF6, LDLR, LITAF, LRP1, LRPPRC, MCCC2, MCM5, MICAL1, MOB3A, MRPL11, MRPL14, MTREX, MVP, MYD88, MYH10, MYO15B, NAA15, NASP, NAT10, NCF2, NCKAP1L, NOLC1, NOP2, NOP56, NPM1, NUDC, NUP107, NUP155, NUP205, NXT1, PA2G4, PABPC4, PACS2, PAICS, PAPSS1, PBXIP1, PCBP2, PES1, PLAUR, PLCG2, PPA1, PPIA, PPM1G, PPRC1, PTGES3, PTGS1, PTPRJ, PUS7, PWP1, RAB31, RASGRP4, RCC1, RFC3, RNF213, SFPQ, SGSH, SLC38A5, SNRPC, STAT6, SUPT16H, SYNCRIP, TCEA2, TCOF1, TCP1, TFDP1, TIMM50, TMPO, TOMM40, TPM4, TRAP1, TTC28, TTYH2, TUBB, UBA2, UBASH3B, UBE2E3, UBE2N, URB1, USP7, UTRN, WDR74, WWC3, XRCC5, XRCC6, YTHDF2
